Paper: PMC11229753
Gene lists read by software from the paper's tables and supplementary files (Rummagene). Names were converted to human gene symbols, whatever the organism studied; row order is not kept.

Column: KEPI_19_2375030.nxml-Table_7-Gene
Genes (7): ALG8, ANP32E, C11orf65, HSP90AB1, KHDC4, SLFN12, UFD1
